Paper: PMC10664130
Source: Rummagene, which extracts columns of genes from supplementary tables. Genes are given as human symbols even where the study used another organism, and not in the table's order.

Column: NRR-19-721.nxml--Member
Caption: **Table 1**  ATP-binding cassette (ABC) transporters and their putative function in the central nervous system (CNS)ABCA1ABCA2ABCA5ABCA7ABCA8ABCA13ABCB1ABCB2ABCB3ABCB10ABCC1ABCG1ABCG2
Genes (13): ABCA1, ABCA13, ABCA2, ABCA5, ABCA7, ABCA8, ABCB1, ABCB10, ABCC1, ABCG1, ABCG2, TAP1, TAP2
